Paper: PMC9302771
Source: Rummagene, which extracts columns of genes from supplementary tables. Genes are given as human symbols even where the study used another organism, and not in the table's order.

Column: fphar-13-912392.nxml--PGR
Caption: signaling pathway includes different genes including MAPK14, FOS, MAPK1, JUN, RELA, and AKT1, simultaneously (**Table 5**)  Hub genes enriched in GO and KEGG pathway tableAKT1STAT1IL6MYCRELA
Genes (28): EGF, COL1A1, PTGS2, CASP9, PRSS1, CCNB1, ADH1C, CDKN1A, NR3C2, ESR2, SERPINE1, FOS, NCOA2, IL10, CHEK1, NCOA1, LYZ, PLAU, EIF6, MMP9, SCN5A, THBD, NOS2, MAPK1, AR, PTGS1, PLAT, MMP2

Column: fphar-13-912392.nxml--PRSS3
Caption: signaling pathway includes different genes including MAPK14, FOS, MAPK1, JUN, RELA, and AKT1, simultaneously (**Table 5**)  Hub genes enriched in GO and KEGG pathway tableAKT1STAT1IL6MYCRELA
Genes (28): ADH1B, PRKCE, CHRM1, RB1, PYGM, CTSD, ESR1, SPP1, CHUK, E2F1, E2F2, RASSF1, IL6, TP63, PPARG, MAPK14, SLC6A2, CXCL10, RXRA, GRIA2, ADRA1B, APOB, FLT1, CHRM3, ELK1, GABRA1, ACP3, CHRM2

Column: fphar-13-912392.nxml--GSK3B
Caption: signaling pathway includes different genes including MAPK14, FOS, MAPK1, JUN, RELA, and AKT1, simultaneously (**Table 5**)  Hub genes enriched in GO and KEGG pathway tableAKT1STAT1IL6MYCRELA
Genes (28): PRKCA, PON1, NCF1, OLR1, IRF1, ODC1, ADRB2, ACHE, RAF1, HTR3A, RUNX2, RELA, PCOLCE, ADRA1D, TOP1, AKR1B1, ERBB3, CCNA2, MAOB, HIF1A, CASP8, POR, ADRB1, SOD1, RUNX1T1, F7, CD40LG, ADRA2C

Column: fphar-13-912392.nxml--OPRM1
Caption: signaling pathway includes different genes including MAPK14, FOS, MAPK1, JUN, RELA, and AKT1, simultaneously (**Table 5**)  Hub genes enriched in GO and KEGG pathway tableAKT1STAT1IL6MYCRELA
Genes (27): IFNG, IL4, IL1A, RXRB, MYC, KDR, SLC6A4, ERBB2, MAP2, MET, CAV1, ACACA, TOP2A, F3, PKIA, CAT, MTTP, MPO, SLC6A3, KCNH2, CHRM4, CHRM5, CHRNA2, ADRA1A, OPRD1, DGAT2, JUN

Column: fphar-13-912392.nxml--ATP5F1B
Caption: signaling pathway includes different genes including MAPK14, FOS, MAPK1, JUN, RELA, and AKT1, simultaneously (**Table 5**)  Hub genes enriched in GO and KEGG pathway tableAKT1STAT1IL6MYCRELA
Genes (27): NFKBIA, MMP1, FASN, GJA1, HK2, BAX, BIRC5, AKT1, KLF7, HSD3B1, LTA4H, CCL2, HSD3B2, PRKCB, TNFSF15, CXCL8, NPEPPS, BCL2, STAT1, PTGER3, SLC2A1, IKBKB, IL1B, AHSA1, CASP3, MAPK8, MT-ND6

Column: fphar-13-912392.nxml--HMOX1
Caption: signaling pathway includes different genes including MAPK14, FOS, MAPK1, JUN, RELA, and AKT1, simultaneously (**Table 5**)  Hub genes enriched in GO and KEGG pathway tableAKT1STAT1IL6MYCRELA
Genes (27): HAS2, IGFBP3, AHR, DUOX2, CYP1B1, SULT1E1, PSMD3, MGAM, ALOX5, FLT4, IGF2, CYP1A1, HSPB1, CYP3A4, ICAM1, RASA1, IL2, NR1I2, VCAM1, CSF2, PRKCD, CYP1A2, NOS3, SELE, ACTA2, BTK, GSTP1

Column: fphar-13-912392.nxml--SLC2A4
Caption: signaling pathway includes different genes including MAPK14, FOS, MAPK1, JUN, RELA, and AKT1, simultaneously (**Table 5**)  Hub genes enriched in GO and KEGG pathway tableAKT1STAT1IL6MYCRELA
Genes (27): BCL2L1, GSTM2, MMP3, GSTM1, PPARD, PPP3CA, DCAF5, DIO1, CLDN4, INSR, SLPI, PPARA, VEGFA, CXCL2, NR1I3, NQO1, AKR1C3, CRP, COL3A1, CXCL11, CCND1, NFE2L2, PARP1, CHEK2, HSF1, EGFR, ABCG2

Column: fphar-13-912392.nxml--APP
Caption: signaling pathway includes different genes including MAPK14, FOS, MAPK1, JUN, RELA, and AKT1, simultaneously (**Table 5**)  Hub genes enriched in GO and KEGG pathway tableAKT1STAT1IL6MYCRELA
Genes (38): HSPA1A, SPTAN1, ACE, CALR, GAD1, TP53, APOB, NOS2, NOS3, MPL, AIFM1, COL4A1, ANGPT1, IL6, F5, KRIT1, PARP1, CR1, MTHFR, G6PD, ENG, TNF, ADORA1, ICAM1, F2, MPO, CST3, AQP4, PIK3CA, FAS, SOD1, ATP1A2, CSF3, SLC6A3, VCAM1, ACHE, LTA, F13A1

Column: fphar-13-912392.nxml--VEGFA
Caption: signaling pathway includes different genes including MAPK14, FOS, MAPK1, JUN, RELA, and AKT1, simultaneously (**Table 5**)  Hub genes enriched in GO and KEGG pathway tableAKT1STAT1IL6MYCRELA
Genes (38): PLAT, MAPK8, CTLA4, ADRB2, HIF1A, THPO, PROCR, SERPINC1, PRNP, APOA1, CLU, NGF, FGA, PSEN1, TIMP2, HSPB1, IL1B, CRP, LDLR, IL10, CTNNB1, SMARCA4, EDN1, EGF, IDH1, PSAP, JUN, CP, MAPT, SLC17A5, GFAP, TLR4, TXN, PTEN, COL3A1, CASP3, ALOX5, MEF2C

Column: fphar-13-912392.nxml--COL4A2
Caption: signaling pathway includes different genes including MAPK14, FOS, MAPK1, JUN, RELA, and AKT1, simultaneously (**Table 5**)  Hub genes enriched in GO and KEGG pathway tableAKT1STAT1IL6MYCRELA
Genes (35): PPARG, CXCL8, XDH, CTSD, EPO, FGB, DLG4, SOD2, HMOX1, S100B, FOS, SLC1A2, CREB1, CCL2, CD40LG, CBS, GLUL, JAK2, EPRS1, HGF, BDNF, TLR2, NPY, NTRK2, MMP9, SLC1A1, NOS1, SELE, LMNA, ITPR1, HSPA8, BCL2, SERPINE1, SELP, MBL2

Column: fphar-13-912392.nxml--THBD
Caption: signaling pathway includes different genes including MAPK14, FOS, MAPK1, JUN, RELA, and AKT1, simultaneously (**Table 5**)  Hub genes enriched in GO and KEGG pathway tableAKT1STAT1IL6MYCRELA
Genes (38): F3, KDR, NES, TGFB2, HSPA4, SLC12A2, SMAD2, BAD, TIMP1, PLAU, PLA2G6, CTSB, ENO2, ALB, ANGPT2, ANXA5, STAT1, ERCC2, NOTCH1, GRIN2B, IL1RN, ITGAM, ACTA2, MB, SLC8A1, VWF, SETD2, FLNA, IGF1, NPPB, ATM, CAT, LEP, MMP2, EGFR, SERPINA3, PECAM1, LOX

Column: fphar-13-912392.nxml--PTGS2
Caption: signaling pathway includes different genes including MAPK14, FOS, MAPK1, JUN, RELA, and AKT1, simultaneously (**Table 5**)  Hub genes enriched in GO and KEGG pathway tableAKT1STAT1IL6MYCRELA
Genes (37): PTK2B, TNFRSF1A, PIK3C2A, PF4, HP, PRKAA2, TGFBR2, CD36, TSPO, SLC9A1, SERPINI1, CXCL12, ADM, SLC6A4, TGFB1, KNG1, TOMM40, NFE2L2, PDGFB, GP1BA, CDK5, HTRA2, CYCS, MAP2, GPT, SELL, REN, BAX, ODC1, PRKCE, PDP1, GRIK2, GSR, KCNJ5, PTGS1, ADORA3, CSF1R

Column: fphar-13-912392.nxml--NPPA
Caption: signaling pathway includes different genes including MAPK14, FOS, MAPK1, JUN, RELA, and AKT1, simultaneously (**Table 5**)  Hub genes enriched in GO and KEGG pathway tableAKT1STAT1IL6MYCRELA
Genes (38): IL1A, RPS27A, MME, GRIN1, YRDC, SST, HSPA5, TSC2, AKT1, HSPG2, SNCA, MAPK14, PON1, FLT1, IL18, GDNF, ADIPOQ, GJA1, MTOR, SHH, AGTR1, NGB, TGIF1, PLG, AOC3, TEK, CDKN3, CASP9, VCP, GAPDH, SH2B3, THBS1, SMARCAL1, MT-CO1, GSS, LAMB1, NCF1, HTR2A

Column: fphar-13-912392.nxml--ADAMTS13
Caption: signaling pathway includes different genes including MAPK14, FOS, MAPK1, JUN, RELA, and AKT1, simultaneously (**Table 5**)  Hub genes enriched in GO and KEGG pathway tableAKT1STAT1IL6MYCRELA
Genes (36): INS, CASP1, ADORA2A, ACTB, PROC, PIK3CG, IFNG, LONP1, SLC2A1, FGF2, EDNRA, APOH, AGT, PPARA, ARID1B, TIMP3, TGFBR1, VLDLR, EGR1, GRIN2A, DRD2, IL4, CDON, RELA, CALCA, SMAD4, LPL, CDKN2A, EDNRB, NLRP3, ITGB3, MAPK1, TNNI3, COX5A, HMGB1, ADA

Column: fphar-13-912392.nxml--IL6
Caption: signaling pathway includes different genes including MAPK14, FOS, MAPK1, JUN, RELA, and AKT1, simultaneously (**Table 5**)  Hub genes enriched in GO and KEGG pathway tableAKT1STAT1IL6MYCRELA
Genes (17): SOD1, VEGFA, CCL2, MPO, IL10, PLAT, CRP, ICAM1, IL1B, CASP3, NOS3, BCL2, HIF1A, NOS2, COL1A1, CXCL10, COL3A1

Column: fphar-13-912392.nxml--CXCL8
Caption: signaling pathway includes different genes including MAPK14, FOS, MAPK1, JUN, RELA, and AKT1, simultaneously (**Table 5**)  Hub genes enriched in GO and KEGG pathway tableAKT1STAT1IL6MYCRELA
Genes (17): INSR, NR3C2, CAT, MMP2, PON1, ODC1, F3, PTGS2, GJA1, MAP2, CASP9, THBD, ACTA2, FLT1, NFE2L2, KDR, BAX

Column: fphar-13-912392.nxml--IL4
Caption: signaling pathway includes different genes including MAPK14, FOS, MAPK1, JUN, RELA, and AKT1, simultaneously (**Table 5**)  Hub genes enriched in GO and KEGG pathway tableAKT1STAT1IL6MYCRELA
Genes (17): ALOX5, MAPK1, FOS, JUN, HK2, APOB, EGF, ACACA, SLC6A3, MAPK8, CTSD, PARP1, PPARG, ADRB2, ACHE, VCAM1, HSPB1

Column: fphar-13-912392.nxml--IL2
Caption: signaling pathway includes different genes including MAPK14, FOS, MAPK1, JUN, RELA, and AKT1, simultaneously (**Table 5**)  Hub genes enriched in GO and KEGG pathway tableAKT1STAT1IL6MYCRELA
Genes (17): SCN5A, RELA, BCL2L1, PRKCE, PPARA, SLC6A4, ADRB1, SPP1, IGFBP3, CXCL2, ESR1, IL1A, AKR1B1, NCF1, PTGS1, OLR1, CASP8

Column: fphar-13-912392.nxml--IGF2
Caption: signaling pathway includes different genes including MAPK14, FOS, MAPK1, JUN, RELA, and AKT1, simultaneously (**Table 5**)  Hub genes enriched in GO and KEGG pathway tableAKT1STAT1IL6MYCRELA
Genes (17): CAV1, OPRM1, CDKN1A, GSTP1, MYC, NQO1, RAF1, CSF2, CYP1B1, HTR3A, PRKCB, MMP1, IRF1, GSK3B, MAOB, CCND1, PRKCD

Column: fphar-13-912392.nxml--CHUK
Caption: signaling pathway includes different genes including MAPK14, FOS, MAPK1, JUN, RELA, and AKT1, simultaneously (**Table 5**)  Hub genes enriched in GO and KEGG pathway tableAKT1STAT1IL6MYCRELA
Genes (17): NFKBIA, OPRD1, PTGER3, E2F1, RUNX2, CHRM2, HSF1, MGAM, CHEK2, ABCG2, GSTM1, BIRC5, KCNH2, CXCL11, PRKCA, SLC6A2, PPARD

Column: fphar-13-912392.nxml--SLPI
Caption: signaling pathway includes different genes including MAPK14, FOS, MAPK1, JUN, RELA, and AKT1, simultaneously (**Table 5**)  Hub genes enriched in GO and KEGG pathway tableAKT1STAT1IL6MYCRELA
Genes (17): CHEK1, IFNG, CD40LG, MAPK14, AKT1, SLC2A1, EGFR, SELE, CHRM3, HMOX1, MMP9, SERPINE1, PLAU, BTK, STAT1, POR, FASN

Column: fphar-13-912392.nxml--Node1
Caption: signaling pathway includes different genes including MAPK14, FOS, MAPK1, JUN, RELA, and AKT1, simultaneously (**Table 5**)  Hub genes enriched in GO and KEGG pathway tableAKT1STAT1IL6MYCRELA
Genes (8): EGF, CAV1, ESR1, FOS, CCND1, AKT1, FLT1, CHUK

Column: fphar-13-912392.nxml--Node2
Caption: signaling pathway includes different genes including MAPK14, FOS, MAPK1, JUN, RELA, and AKT1, simultaneously (**Table 5**)  Hub genes enriched in GO and KEGG pathway tableAKT1STAT1IL6MYCRELA
Genes (7): NOS3, VEGFA, EGFR, NFKBIA, CDKN1A, JUN, ESR1

Column: fphar-13-912392.nxml--Gene_ID
Caption: signaling pathway includes different genes including MAPK14, FOS, MAPK1, JUN, RELA, and AKT1, simultaneously (**Table 5**)  Hub genes enriched in GO and KEGG pathway tableAKT1STAT1IL6MYCRELA
Genes (7): MYC, FOS, MAPK1, MAPK14, STAT1, JUN, IL6

Column: fphar-13-912392.nxml--Unnamed_3
Caption: signaling pathway includes different genes including MAPK14, FOS, MAPK1, JUN, RELA, and AKT1, simultaneously (**Table 5**)  Hub genes enriched in GO and KEGG pathway tableAKT1STAT1IL6MYCRELA
Genes (5): RELA, MAPK1, IL6, JUN, FOS

Column: fphar-13-912392.nxml--Unnamed_4
Caption: signaling pathway includes different genes including MAPK14, FOS, MAPK1, JUN, RELA, and AKT1, simultaneously (**Table 5**)  Hub genes enriched in GO and KEGG pathway tableAKT1STAT1IL6MYCRELA
Genes (6): STAT1, RELA, MAPK1, JUN, AKT1, MYC

Column: fphar-13-912392.nxml--Unnamed_6
Caption: signaling pathway includes different genes including MAPK14, FOS, MAPK1, JUN, RELA, and AKT1, simultaneously (**Table 5**)  Hub genes enriched in GO and KEGG pathway tableAKT1STAT1IL6MYCRELA
Genes (5): STAT1, MYC, AKT1, RELA, IL6
